Source: Rummagene, which extracts columns of genes from supplementary tables. Genes are given as human symbols even where the study used another organism, and not in the table's order.

Genes (36): ADGRB3, AKT1, ALK, APC, ATM, BRAF, CDKN2A, CDKN2B, CREBBP, CTNNB1, EGFR, EPHA5, ERBB2, ERBB4, FGFR1, FGFR2, FGFR3, FHIT, GRM8, HRAS, JAK2, KDR, KIT, KRAS, MDM2, MET, MLH1, MYC, NF1, NFE2L2, NOTCH1, NRAS, NTRK1, NTRK2, RUNX1T1, SMAD4
Column: Table_1.DOCX-0-Official_Symbol
Caption: allele frequency in tissue specimens was lower than the 5% threshold (Figure 2 and **Supplementary Table 4**)  Summary of gene mutations and allele frequencies identified in endometrial tissue specimens (frequency: < 5%) obtained from women with non-atypical endometrial hyperplasia (EH19). The same mutations identified in the corresponding lavage samples had a high allele frequency  Click here for additional data file

Genes (6): CDKN2A, CDKN2B, EGFR, FLT4, KIT, SMAD4
Column: Table_1.DOCX-0-Also_known_as

Genes (36): AMER1, ARID1A, BAP1, DDR2, FBXO7, FBXW7, KEAP1, KMT2D, LRP1B, MAP2K1, MGA, MUC16, NTRK3, PDGFRA, PIK3CA, PIK3CG, PIK3R1, PIK3R2, PKHD1, PTEN, PTPRD, RARB, RASSF1, RB1, RBM10, RET, RIT1, ROS1, SETD2, SMARCA4, SOX2, STK11, TNFAIP3, TP53, TSC1, U2AF1
Column: Table_1.DOCX-0-Official_Symbol_1

Genes (14): AKT1, ARID1A, CREBBP, CTNNB1, EPHA5, FBXW7, FGFR2, KRAS, LRP1B, PIK3CA, PIK3R1, PTEN, STK11, TP53
Column: Table_1.DOCX-1-Gene

Genes (8): AKT1, ARID1A, CTNNB1, KRAS, PIK3CA, PIK3R1, PTEN, U2AF1
Column: Table_1.DOCX-2-Gene

Paper: PMC9813484
